Paper: PMC11238091 (part 2 of 2)
Source: Rummagene, which extracts columns of genes from supplementary tables. Genes are given as human symbols even where the study used another organism, and not in the table's order.

Column: mbc-35-ar82-s003.xls-NormByAll_protein_quant-Gene_Symbol; mbc-35-ar82-s003.xls-NormACACA_protein_quant-Gene_Symbol
Genes (850): RPS3 CYFIP1 SRRT STIP1 CORO1C LGALS3 ABCE1 LMNA CLIC1 DOK1 LANCL1 OGFR HNRNPA0 CAPN2 ATP5F1A GSTM3 NONO AXL USP32 ATP2A2 TPR NPEPPS NUMA1 CAND1 RPL35 AHCY EIF5 GBF1 HNRNPA3 RAB14 FRMD6 FABP5 RHOB DIAPH1 RPL19 UBE4B HNRNPC CXADR AMPD2 RAP2B ARF1 DCTN2 DBN1 PPP1CA SNRNP200 CAPRIN1 DCTN1 SERBP1 RPS4X PABPC1 VCP CLPTM1L CALR TACC3 PLCB3 SLC2A1 PHLDB2 HSPA8 MCM6 EPB41L5 SPAG9 ATAD2 NECTIN2 SLC7A1 ITCH GNB1 PRDX2 ACTN1 KCTD3 UBL5 PSMC3 GNAI2 CAT HNRNPH3 NARS1 THUMPD3 GPRC5A DDX19B PBK TK1 ADRM1 RPL10A ATP1A1 DUT CSTB SLC4A7 NFKB2 SRSF7 SEC16A POP1 CYP51A1 MAGI1 SND1 RBBP7 PSMC2 CALU FBXO22 NHERF1 PPP2CA ARHGDIA CCT8 RPL18 HBD CTTN PRPF8 FHL1 EEF1G MPZL1 TUBA1C HNRNPA1 VNN1 PRKCD AFDN IMPDH2 FADS1 TPM4 S100A2 GDI1 XPO1 TUBAL3 HDGF CCT3 BUB1B CDC37 PSMD1 COL1A1 PRDX6 CTNNA1 STAM RPN2 EPS8 UBA6 SOD1 PKP2 EIF4H ASXL3 ENO1 CASKIN2 KIF11 ACACA PRRC2C PGK1 TADA2A H3C1 ATP1B1 EPS8L2 CTNNB1 ARHGAP29 BAG3 MYO6 TXNRD1 USP10 CRIP2 KPNA2 TRIP6 RRM2 CLASP2 HNRNPUL1 STEAP3 OSBP LYN PDCD5 PCBP3 PKM RRBP1 LDHB H2AX RP2 LPP ADO ANXA2 HSPB1 DOCK7 DPYSL2 MAPRE1 PPIA GEMIN5 GFPT1 GLRX3 GGCT RPS3A RPL11 H4C1 RFTN1 ZC3HAV1 SYNPO SUPT16H UBE2V1 PSME2 SLC7A5 DHX9 GNAI3 CFL1 H1-0 TRIM25 GSTO1 NME1 CDC42 CLTA RBMX PCCA RPS12 PRKDC RPS27A CD9 NCAPH ILF3 HNRNPDL PGAM1 CPNE3 ROCK1 RPS6 SEPTIN10 TMPO CNOT12 TSLIG3A STAU1 CCT5 ARFGAP3 MYO1E CLTC PALLD BAIAP2L1 VIM NES SF3B1 STT3B YWHAH RARS1 TBCEL VCL SEC24C AP2M1 VPS29 TUBB2B VARS1 CAD CASK IPO7 SYNCRIP HSPA5 CERS2 CSE1L MICALL1 CKAP5 SFN GAPDH RAC1 FAM171A1 AP2B1 RPL34 ITPA EIF5B EFNB3 HSPA4 TUBA4A POLR2B PEBP1 TSG101 SEPTIN7 HNRNPAB ERCC6L WBP2 YLPM1 NFATC1 PDLIM5 PRKCSH EIF4G1 UBA1 RPL18A SERPINC1 DLG1 EIF3E CCN1 RAPH1 SLC3A2 SCRN3 BAG4 BAIAP2 ATXN2L SCRIB PLIN3 DAG1 EIF3G KPNB1 XPO5 DLG3 LMNB1 TMX2 POLD1 MCM5 SLC1A5 YWHAE CCT7 RPL4 EEF2 HNRNPK CSDE1 CORO1B GPRIN1 TANC2 PTPRF SEPTIN9 NHSL2 IST1 REPS1 PCNA XRCC6 EEF1A2 PTPN11 MAP1B LARP1 RBBP6 RAB5C DST RPSA NRDC ERC1 TOP2A ITGB1 ATG3 FASN TRIO CAPZA1 TKT RAP1A TP53BP2 PRMT1 TNS3 PARP1 PHLDB1 SLC12A2 SFPQ RRAS2 DDX21 PACSIN2 DYNC1I2 RRM1 MYL6 GDI2 AHCYL1 KIF5B TIPRL PRPF40A TRIM28 APEX1 PACSIN3 LIMA1 UBR4 PICALM ANLN QARS1 HNRNPH1 HSPA1A STRAP PHGDH NAP1L1 ACTN4 WDR1 ENDOD1 PPP5C SRRM1 RPL17 GEMIN4 TRIP13 CHORDC1 HCFC1 ADD1 PPP1R12A S100A16 PDIA3 AHNAK HSPD1 SMS TAOK1 IDE EPHB2 SLC44A1 CNDP2 TMPRSS3 TPM1 PRKAA1 IRS1 ERBB2 PALS2 TWF1 OTUD7B TFG CANX TP53BP1 TMBIM1 ADAM9 USP6NL LTA4H SLC7A11 SNAP29 FXR1 TUBB4B HMGA1 ABI1 TPI1 FHL2 RPL13 CDV3 DDX3X KDELR1 STAM2 ATP2B4 FLNC EIF3L TFRC PTGES3 UBE3A PPP1R9A OGA HSP90AA1 ZNF207 F2 PLXND1 RANBP2 ARHGAP35 SVIL PFN1 TUFM DDX5 MTHFD1 SIRPA S100A10 CAP2 MAGI3 MAPK1IP1L CALM2 SCRN2 NUDC SLC29A1 ZDHHC5 ACACB GFAP USP11 DSTN PTBP1 TAGLN MKI67 RPS14 RAI14 MSH6 CSRP1 MYO1B PATL1 MYO1C PARD3 PSMC1 PSME1 CNN3 CNP CYRIB CDC42EP1 DCBLD2 JPT2 ABCD3 AAK1 IL18 PPM1G SLC39A6 COPG1 CCT2 CAV1 BUB3 FUBP1 TBC1D10B FAU VANGL1 HLA-A PLEKHA5 NAA50 VDAC3 PDAP1 LMTK2 URI1 PSMD2 RHOF USP9X CBL IQGAP1 YBX3 DLG5 APC EPRS1 OCLN EWSR1 ELFN1 TXN PPM1E ALDOC PLXNA1 PARK7 PDLIM4 EIF4B SPTBN1 YWHAQ HUWE1 AIP USP7 CAST CYFIP2 PATJ YBX1 GART NAPG PPFIBP1 PI4KA AP1B1 MIF CD151 P4HB SHB TJP2 APEH NHSL3 ADD3 CDSN PRRC2A PLS3 PABPC4 RBM25 NUP88 LASP1 SEPTIN2 NPM1 PAIP1 TMEM205 HNRNPU EIF5A IPO9 CDK1 RPL6 EPB41L3 LAYN SLC16A1 PPAT PRAG1 CS FLNB VTN SRI EEF1B2 ABCC1 NF2 FKBP4 METAP1 HNRNPA2B1 ZNF185 PCBP1 AARS1 RPL12 PEAK1 HACD3 ESYT1 HNRNPD IPO5 HM13 MAP4K4 SMAD5 EHBP1 EFR3A CCT6A NENF SH3PXD2B ACTG1 SNX9 HNRNPM SRGAP2 RPS25 FLNA TGM2 MGRN1 G3BP1 SH3BP4 RPS8 KTN1 AHNAK2 RPL23A TAF15 NCAPD2 LIMS2 H2AC7 MAGED2 SLC43A3 CAVIN1 HSP90AB1 CTTNBP2NL MAGEA4 VNN2 RPL14 GARS1 NUCLEOLIN UBAP2L SPTAN1 STMND1 DDX17 NAMPT ANXA1 ATP11A ANXA7 MPST CLIC4 RAN EIF2S1 HDLBP PAICS NOTCH2 EPHA2 PPP3CB TAGLN2 RBM14 PSMD12 PMM2 LLGL1 TRAM1 PLCD3 RTCB LORICRIN CTPS1 NIBAN2 RRAS DLGAP4 ARF4 PRDX1 PALM HBA1 H1-2 RPL13A PKP4 FLOT1 TPM3 LUZP1 ASNS EFHD2 PDCD6IP GSTP1 NDC80 H2BC1 PKN2 SF3B3 TARDBP H1-4 RUVBL2 SEC23A CAPZB EIF3J MYH9 MCCC1 PRDX5 PLEC SUPT5H PPP1R13L VDAC2 RPL10 HLA-B RDX MSN PGD YWHAZ TJP1 ANXA5 EIF4A1 HNRNPUL2 CD81 ANXA6 CAP1 ARHGAP5 PA2G4 ACLY UTRN ZFYVE26 ARVCF NUP153 GNAS IQGAP3 NF1 LGALS1 KPNA6 NUMB EIF3CL RPS27L TPT1 LRCH3 RPL29 ENAH GOLT1B ARHGAP12 TCOF1 GNA11 ADSL PPP1R18 USP14 ALDOA SNX18 PTPN12 HNRNPF AZGP1 YWHAB SNAP23 THRAP3 ZFR EPB41L2 PDIA6 ROCK2 RPS11 PPA1 ERBIN TUBB DLGAP5 ZYX YES1 TNPO1 PLXNB2 VAT1 FAM133A RPS2 CRKL COPRS TUBB6 DBNL PNN CYP4F11 HSPH1 EVA1A HNRNPL CALD1 NCKAP1 STT3A USP5 EEF1D DNAJA1 PPP2R1A TBCB PSEN1 RTN4 TRA2B PALM2AKAP2 RHOBTB3 EIF3D EFTUD2 NRAS STAT1 MCMBP UFD1 LMX1A DYNC1H1 LDHA ABCF1 MACF1 SLC1A4 MEAK7 INF2 EZR TUBA3C GPI TCP1 NUBP1 TARS1 RPL15 WASF2 ANXA11 PITPNB TLN1 KIRREL1 VASP SDK2 NUDT1 GIPC1 LRRFIP1 RACK1 RPL7A CTNND1 MCAM PC PSMC6 RALA TAX1BP1 HBS1L COL1A2 DNAJC5 MATR3 AJUBA TXNL1 MAP4 LBR RPL7 TNS1 FADS2 PTPRK BCAR1 KIAA1671 HIP1R RHOA RNH1 USP15 STK10 PSMA5 GBE1 HNRNPR FSCN1 HSP90B1 EML4 CLPTM1 RPN1 AKAP12 SLC25A3 PTGR2 ADH5 RIPOR1 EPHB4 SMYD5 GPHN PCBP2 PTPN23 ABLIM1 LSR CCDC50 PARD6G KIF4A NASP FAM120A SLC25A5 HGS ACTA2 PDLIM7 CARHSP1 RCN1 G6PD RPS9 DSG2 XRCC5 PLP2 CNN2 PXN ARF6 ACTR3 KPNA1 EGFR CBX3 OSTC RAB1A COPA ABI2 RAB35 KHSRP FERMT2

Column: mbc-35-ar82-s003.xls-RAW_phospho-gene_symbol
Genes (53): USP6NL NHSL2 CARHSP1 PALM2AKAP2 AHNAK FNBP4 AFDN ACACA NCKAP5L ABI2 USP36 LASP1 SRRM2 CNOT12 ERBIN PALLD MAP4 DLG5 HSP90AB1 PPFIBP1 LIMA1 PCBP2 APC RBM14 STMND1 HSPB1 EIF4G1 TCOF1 EIF4B LATS1 IRS1 EPB41L3 FLNB TNIK SRRM1 BAG3 AAK1 PRAG1 ARVCF MAP1B FLNA CTTN TNS1 NHSL3 TNS3 TJP1 ZNF185 PEAK1 SCRIB RBMX RBBP6 AGFG1 PLEC
